Paper: PMC12521005
Gene lists read by software from the paper's tables and supplementary files (Rummagene). Names were converted to human gene symbols, whatever the organism studied; row order is not kept.

Column: ebm-250-10599.nxml-TABLE_2-Characteristics
Genes (7): S100B TNFSF13 CD3G S100P PRKCQ VEGFC CXCR6
